Paper: PMC6110908
Source: Rummagene, which extracts columns of genes from supplementary tables. Genes are given as human symbols even where the study used another organism, and not in the table's order.

Column: Table_1.XLSX-Supplemental_Table_1-Unnamed_1
Caption: The effect of homologous recombinant leptin A (LepA, **1**)  Differentially expressed genes  Click here for additional data file
Genes (1180): BSDC1, EMC1, FKBP3, SLC35F3, ATF7IP, CLIP3, ITGB4, PSAT1, UGGT1, SDCBP2, FAM171A1, SAT1, RPS25, DNAJB4, CYTH2, CNN2, MKRN1, MAGEF1, OSBPL9, B3GALT2, FBRSL1, NEK4, MFHAS1, PSMB4, OTC, ERI1, NFKBIE, EIF2AK3, TFPI2, TBCC, ANKRD42, LEO1, ANGPTL4, GANAB, BOC, KARS1, RPL36, ZC3H15, JAKMIP1, SBNO2, ASS1, LAMB2, KAT6A, TNFAIP3, SALL1, H3-3A, NFKB2, PFKFB4, SYNCRIP, CKAP5, HM13, QPCTL, WDR33, LONRF1, TMBIM4, RPN1, SLC25A33, LRP12, DAZAP1, PEX5, NDUFA13, EIF2B5, SH3D19, ARRDC2, SLC66A1, LGMN, WBP11, ARHGAP8, PPP5C, CRIM1, SNX5, COPG2, N4BP1, NARS1, PLEKHN1, NAT10, TP53, DYRK2, OGA, BAG2, NPC1, CDKL1, SF3B2, AEBP2, TSC22D2, GPATCH1, CDC123, FBXO9, PREB, HECTD3, RPL10L, RPL35, STX12, ZFAND2A, COG7, AAGAB, NUFIP1, TMEM184B, RPLP1, DUSP16, PALLD, RPL3, PDE4D, EIF1, IGSF3, EEF1E1, POLR1C, KIF1C, RPL15, ELF4, SLC20A2, CCPG1, HIP1, GLT8D1, TMED7-TICAM2, MORC2, NOC3L, RPL22L1, PTPN9, TARS1, SRP68, RPS17, CBS, RPL12, SEC63, RELB, NUP155, LONRF2, NEDD1, ULK2, FBXW11, AGRN, FAU, RNF216, STXBP5L, DLAT, SLC40A1, ESRRA, CTSZ, STAT4, RBX1, EIF3E, DUSP5, ANXA6, SEC23B, TMEM208, ACTR2, MROH1, DISP3, PELI1, COXFA4, MADD, ITGA7, PANK2, PARN, PPIG, BCKDHA, CHD5, CS, MED15, TMEM205, MIA3, ILF3, FAR2, PLEKHB2, BLZF1, PTP4A1, IRF2, NIFK, ARG2, EMC6, VPS37C, SLAIN2, GPR180, CCNI, MRPL24, EPRS1, ANAPC7, TIPE1, RPS8, B4GALT7, FBXL6, AKAP12, PAF1, LRRC59, INPP5F, RALB, OSBPL6, CASK, NHLRC3, GNS, CDKN1C, POLR2C, ADCY5, DMRTA2, JAK1, OAT, SLTM, FAM107B, PHLDB3, NKAP, RNF217, EXOC8, SF3B1, MBNL1, WASHC4, CLTC, SREK1IP1, TAF15, PIM2, HDGFL1, CIRBP, SMYD2, CREB3L1, TLE4, RPL27A, HLCS, EFTUD2, EFHD2, USP6, PUS3, KDM1A, EXOC3L1, NUPR1, HEBP2, FRRS1L, DAPK1, RIOK2, RNF214, PCNX1, LHX3, ITPK1, SESN2, TUBG2, GPCPD1, BTG3, CLIC4, RPS16, OSTC, IQGAP1, RPUSD2, EIF4H, TRIP12, ZC3H13, FAM151B, SART1, FNBP4, RNF40, TPM4, KEAP1, TBP, PCSK2, ZNRD2, SORBS3, SLC25A12, IL17RA, SRSF4, NUP35, SP4, ARFGAP3, NAP1L4, STX17, NEFH, PARP4, BAIAP3, TBC1D4, TGFBRAP1, SEPHS2, TMEM127, PPP1R12A, PEDS1-UBE2V1, CDK4, VIRMA, CTH, GBGT1, SCARB2, SLC46A2, TMF1, DUSP10, PRPF40A, HEATR5B, CHD2, HERPUD1, SEMA4F, LAP3, BCL7B, RPL8, SCYL1, METRN, PTPN14, EAF2, STK40, UAP1, UFL1, TCP1, ATP7A, AKAP6, ASNSD1, SBF1, SND1, LRRC47, GNB2, KRI1, UTP18, DDX27, ACSL4, COPA, VLDLR, USF1, FOSL2, RANBP10, PI4KB, ATP13A1, EIF3H, TIA1, CCT5, SIGIRR, HLF, HEMK1, RPLP0, MYBBP1A, NPC2, RPS29, HDLBP, MCMBP, RSL24D1, SMPD4, PLPP4, SLC1A4, STAM, IVNS1ABP, EEF1G, CECR2, OSTF1, CWC25, PRPF31, ASAH1, POR, EIF3F, RPS3A, FMNL2, ECD, PCMTD1, RPL4, TNK1, SEC23IP, ARFGEF3, TMEM41B, RPS26, CNP, NEDD4L, KLHL4, HSPA4L, DGKD, PUS10, NDUFA5, CNPY2, IKBKG, NR4A3, TMEM39A, RNF19B, CEBPZ, ATPAF2, LDHA, CDC5L, R3HDM1, MRC2, MSMO1, GNMT, MKNK2, ZAR1L, EIF3K, OTUD5, UBA52, CLU, TSPAN31, HDAC9, TEX10, RIOK3, FKBP2, CTTNBP2, TMPO, TIMM13, EWSR1, PROSER1, CAPN2, SYMPK, APPBP2, EXOC3, FEZ1, CYC1, SLC35A1, RIC8B, NR1D2, HCCS, GRINA, MMGT1, SPRYD7, SRGAP2, P4HB, SH3KBP1, DHX33, SDC4, ERGIC1, CORT, GOLGA5, HPRT1, XPO1, GOLIM4, ELOF1, IARS1, BIRC3, CXXC5, TXNRD3, LAMC1, PPARG, MTMR2, PHF21B, B2M, RPL26, NCOA5, COX15, APC, HEATR3, DYRK1B, CNTNAP5, DYRK4, RPL32, HSP90B1, GDA, ANKH, HSP90AB1, NDUFA1, ARHGAP24, EHD1, RPS20, SURF4, BLTP3B, FNDC3B, CDON, TENT2, DYRK1A, GTF2B, PAPSS1, FERMT2, RPL7A, PROP1, SYTL5, LBH, CRAMP1, STIP1, MYL9, TSPAN6, RUSC2, MTMR4, CTNNA2, CPD, NUDT6, TRPC7, LMAN1L, ABLIM2, HSPD1, ARAP1, RERE, RASAL2, PSMD12, BRCC3, RTCA, CALM3, SQSTM1, PDCL3, CHD8, PLRG1, KANSL1, RPS23, PTPN13, FOLH1, PGM3, YIPF6, MMACHC, BAP1, SEC24C, RNASEH1, UBAP2L, NKTR, HEATR1, RPL24, RGL2, BNIP3, CDC42BPB, CTSL, ECSIT, OSBPL11, RNF121, CCNG1, NONO, CLTB, ATP6V1F, RPL17, MAP3K5, DACH1, GRAMD4, PC, STXBP1, CFL2, ZNF592, RPL6, LCAT, CNOT1, USP33, LEPROT, MSRB3, RALGPS2, GLOD4, SMG6, ATP5F1D, ETV5, CCT6A, TFEB, NOP14, RPL7, DNAI3, ARPP21, SIX2, UTP20, TUBA1A, ARHGEF1, AVL9, PIK3CD, RPL27, MERTK, YIPF3, PDYN, ARHGAP32, SLC23A2, RPS3, CDADC1, CASP9, DIMT1, ATF2, NAP1L3, CLPTM1, ITGBL1, CCNL1, INPP1, NAV3, SERPINE1, HACD1, NPAS2, DEGS1, ARPP19, MARCKS, UBR2, SNX25, MMP24, TKTL2, MTREX, PES1, CPEB2, PCK2, TBC1D9B, TAF10, CHERP, REEP2, ANKHD1, ADAMTS8, TINAGL1, RPL10A, ACSL6, SCG3, SBDS, RYBP, RPS14, RPS10, AATF, RPL28, PATL1, RCN1, TSR2, COX7C, RANBP1, XYLT2, SMAP2, CD63, CLN5, UBALD2, CDKN1A, ALG5, GMPPA, SUPT5H, CCDC28B, CACYBP, MAP3K3, PRKD2, MEX3B, SARM1, DPAGT1, CPE, SIX3, PRDX2, SRPRB, FNBP1L, FASN, GAS2, EIF3D, EPCAM, HEXIM1, USP16, COPB2, BHLHA15, TRIM23, PDE6G, LTN1, PDCD6IP, PDXP, RPL18, ARHGAP18, MCFD2, CPNE1, DYRK3, HSPBP1, PAN3, TUBGCP6, ITPKC, PPM1J, PSAPL1, CDK16, ALDH7A1, WBP2NL, MAP1B, RPL18A, HGS, LARS1, JAG1, RPS15A, MARK1, UTP23, SLC38A5, EIF3L, HIVEP1, RBM14-RBM4, VEZT, USH1C, RPS27A, PLOD3, NOP58, YPEL2, SOCS5, DHX16, BAG3, CCDC47, ACAD9, NOM1, RELT, SIPA1L3, MAPK15, SMU1, UNC80, ALG9, TENT5C, DERL2, UBA2, RPSA2, NEDD9, MYO10, DENND5A, XBP1, FAM13C, TACC2, DOCK1, DCUN1D5, NAA25, FLNA, RGMA, IGFLR1, G3BP2, BCAP31, VPS35, RPN2, GNL3, GATAD2B, MYLIP, SLC16A5, RPL23, TAB3, SRP14, UBQLN4, CGB1, NDEL1, NAPSA, SREBF2, DNAJB2, TXNDC11, PPP2R2D, KDM6B, AFDN, RNF19A, FLCN, SHC2, FOS, YARS2, MRPS10, RPS5, HECTD1, MECOM, TXNDC5, SF3B3, SLC7A5, EPAS1, FAM135A, SNRPB, SLC7A4, ANKMY1, ABCC5, ZCCHC9, SYT1, RAB11FIP3, RGS5, ABR, CCDC59, RPL11, ZFP36L2, STAT2, FICD, SEMA3C, TRIB1, SLC30A5, BAMBI, SIN3B, TM9SF4, SETD5, MDM2, CHAC2, CCT3, RPL9, GMPS, ST18, TMCC2, TAC1, WDR77, ARRDC1, SF3A1, APLP2, MRPL40, PTPN3, LRRC8D, EIF4A2, SAMD14, CCT8, CDK11A, CCT7, UQCRC1, SOS1, TTC9, RPL7L1, ATG14, TYK2, EXOC5, ATP8B1, LONP1, GFPT1, ACER3, ARID4A, DAPK3, BCL6B, ASCL2, AHCY, UBXN4, GHITM, CUL1, FBXO21, LENG8, F8, KIF13A, PHB1, SMOX, TAF12, PTGS2, FUBP1, DDOST, NFATC3, SF1, INPPL1, PDAP1, ABCA3, TMEM39B, CNMD, BCCIP, OSGIN1, FXR2, PRDM10, ZNF410, LMNB2, PLEKHG4, AFG2A, SNRNP200, KMT5B, ERLEC1, IFFO2, ENAH, ANKRA2, ADORA2A, MTHFD2, FPGS, ASNS, FANCC, RRAD, PGM2, LIPG, RPS6KA1, ESF1, RALGDS, EXT2, PINK1, TMEM178B, RIMS2, MBOAT7, TBC1D23, SFMBT1, EIF2B4, GTPBP4, FAM131A, IST1, SH3GLB1, SMARCD2, SUFU, PDK2, NCOA6, VMP1, CAPN10, CIAO3, HIF1A, PDLIM1, USPL1, NPPC, RPL14, EIF2S2, MAST2, SESN3, SEC11A, DTNB, POLR3A, CDH5, TFDP3, PNO1, DYNC1LI1, NOP56, RPL13, KTN1, DIAPH1, UHRF2, DDX42, CNIH1, VDAC1, CDH8, ANKRD12, FABP7, MAP2K1, PRELID3B, CMPK1, EXOSC9, ATXN2, ANKZF1, AMD1, RPLP2, PSMB7, RPS12, UFC1, ITGA2, YBX1, ABAT, ATF3, TJP2, COPB1, FBXO32, FH, MINDY3, PFKFB3, NUDC, GM2A, CPSF1, HERC4, RPL29, TIMP3, RBBP7, MRM3, NPAS4, EHD4, CHD9, RPL21, SLC39A7, EIF3J, SFPQ, SLCO2A1, GARRE1, EIF4ENIF1, PDIA4, KANK1, TUBA1C, SNAP23, PCSK1, IDH3B, TNFRSF1A, LSR, DNAJA4, MAPK3, VARS1, AHNAK, GPX3, TRA2B, CRTC2, ACO2, PTPRA, SLC16A9, BTG1, PLK3, EXOSC6, SLC35B1, CDC37, DUSP1, FRMD8, ZBTB21, SIL1, GNAL, PRDX1, ANKRD13D, ACAD8, WDR55, CD302, MAPK6, TRAPPC12, SRPK3, SNAP47, RAB32, CCDC107, CTNNA1, PRPF8, CHD1, SLC25A3, ZRANB1, NEUROD1, ENO1, OTUD7B, PRPF19, WDR26, PTMA, DHDH, PDIA6, STAT1, METTL9, PITPNM3, NUP153, ETF1, TMTC3, DMAP1, RPS9, ADIPOR1, SUCLG1, H2AZ1, HNRNPH3, UVSSA, C2CD4A, SLIT3, CHMP2A, RTF1, POLR2A, MOGS, MIDN, MAPK10, NUDT8, TBC1D25, TMEM8B, PSMC6, SUPT6H, SDF2L1, PPP2R5E, TMEM86B, INSIG1, ETV6, RAN, PHLDA2, RPS15, ISYNA1, DGKE, ZDHHC8, FNDC3A, PLAT, OTOP3, AGPAT4, G3BP1, REXO4, IRF1, CCN5, YPEL1, RACK1, KLB, AP2B1, TMED3, LZIC, GDI1, LZTR1, SDHAF2, NOL9, RPL37, SIK1, CCN2, AKR1A1, KDELR3, SMG1, TAP1, HTATSF1, UBA1, YRDC, ADCK2, TRAM1L1, DCTN5, IL6ST, CCT4, PHGDH, PLIN5, SIK3, RNF114, KCNC4, DDX18, SH3PXD2B, SPTLC1, DYNC1H1, RPS11, CDK12, CALR, RPL30, DMRTA1, GLRX, GAPDHS, MDH2, BMS1, NCOR1, GSPT2, DDX10, CTSB, NXT2, IPO7, RPS24, PLEKHH1, DDX23, CLDN12, SMARCC1, HACD2, WDR19, CNIH4, RPS18, FAM3A, SEC16A, EPN2, ALAS1, DUSP8, RPS7, ASAP3, FAM135B, RTN1, COX6C, ABCC3, CSNK1D, ACTR1B, ZPR1, CIAO1, LAMP2, NOP2, NOL12, ZBTB2, HRAS, ZCCHC2, STOML2, MED16, TMEM147, NACA, KIF1B, SMURF1, AARS1, TAF3, STT3A, TENT5D, SEC61G, YWHAQ, ETNK1, FKBP5, ANKRD13B, MPP1, RNF8, SLC49A3, WARS1, SECISBP2, EFEMP2, DAD1, GLRX3, SPATA2, ARIH1, THOC3, CASP8, RIOK1, CCDC80, PRPF3, RPS2, TRIM8, CYP1A2, GRAMD1B, H1-0, TRAP1, BMP7, ENTREP3, OPTN, MTO1, SRPRA, SOX3, MAFF, PSMD7, RPL23A, APBB1, ZMPSTE24, SAMD8, NSUN5, PARD6G, GOT2, LHX4, NSA2, FLVCR1, BSG, HCFC1, TRIM33, APPL2, TGFB1, GMPPB, PPP1CC, RPL38, FOSL1, ZFP36, PTPN23, PLD2, SOX17, EVA1C, PSMA1, SCN2A, HSPA9, SNX18, TLCD4, NFE2L3, CPEB3, RPL31, TFCP2, MKNK1, CACNB1, LPCAT2, ELAPOR1, RPL13A, RBBP6, NOL10, MTHFD1L, CD2BP2, SPEN, RLIM, CREBZF, SLC31A1, BRD7, DDX21, DARS1, TMED9, YARS1, CARS1, ARRDC3, MAPK8IP1, FBXO25, PSMA8, FRMD4A, VAPA, CHMP2B, TPT1, MBLAC2, POU1F1, SATB1, CCT2
